Gene lists read by software from the paper's tables and supplementary files (Rummagene). Names were converted to human gene symbols, whatever the organism studied; row order is not kept.

Genes (13): RXRA, PTGS2, PRKACA, SCN5A, ADRB2, PPARG, NOS3, AR, MMP3, F7, F10, KCNH2, DPP4
Column: 10020_2023_605_MOESM1_ESM.docx-2-PTGS1
Caption: the control. The primers specific for the target genes are listed in Additional file **1**  Additional file 1: Table S1. RT-PCR primer sequence. Table S2. Herbs-Compounds list. Table S3. The common targets list of GD and DF. Table S4. Effect of GD on fasting blood glucose level of DF rats (mean ± SD, mmol/L)

Genes (13): BCL2, RELA, AKT1, VEGFA, CASP9, GABRA1, BCL2L1, CCND1, BAX, PLAU, FOS, CDKN1A, MAOB
Column: 10020_2023_605_MOESM1_ESM.docx-2-ACHE

Genes (13): POR, NFKBIA, CASP8, XDH, IL6, MAPK1, TNF, TP53, ODC1, IL10, CASP3, EGF, RB1
Column: 10020_2023_605_MOESM1_ESM.docx-2-MMP9

Genes (13): F3, ERBB2, HIF1A, HMOX1, MMP1, CAV1, SOD1, PRKCA, CYP3A4, MYC, STAT1, RAF1, CYP1A2
Column: 10020_2023_605_MOESM1_ESM.docx-2-TOP1

Genes (13): MGAM, VCAM1, IL2, SELE, NR1I2, BIRC5, TGFB1, ICAM1, PRKCB, IL1B, CCL2, HSPB1, CXCL8
Column: 10020_2023_605_MOESM1_ESM.docx-2-GJA1

Genes (13): CCNB1, THBD, SERPINE1, PTEN, IFNG, ABCG2, COL1A1, ALOX5AP, MPO, NCF1, PLAT, IL1A, GSTP1
Column: 10020_2023_605_MOESM1_ESM.docx-2-CYP1B1

Genes (13): NR1I3, CHEK2, CXCL10, PARP1, SPP1, DCAF5, SLC2A4, PPARA, CRP, COL3A1, INSR, CLDN4, RUNX2
Column: 10020_2023_605_MOESM1_ESM.docx-2-NFE2L2

Genes (13): PDE3A, PON1, CD40LG, ERBB3, CHRM1, GABRA2, IGFBP3, CHRM3, IRF1, DRD1, IGF2, GSTM1, CTSD
Column: 10020_2023_605_MOESM1_ESM.docx-2-E2F1

Genes (13): OPRM1, IVD, GCDH, NT5C2, ACADS, POLB, CHRNA7, GABRA5, ADK, TYMS, SLC6A4, ADRA1A, MAP2
Column: 10020_2023_605_MOESM1_ESM.docx-2-HTR2A

Genes (13): AIFM1, ACOX1, MMP2, GSR, GFER, NOS1, TERT, ENPP1, IMPDH2, ANKH, DNMT1, DPYD, MAOA
Column: 10020_2023_605_MOESM1_ESM.docx-2-IMPDH1

Paper: PMC9862864
